Gene lists read by software from the paper's tables and supplementary files (Rummagene). Names were converted to human gene symbols, whatever the organism studied; row order is not kept.

Genes (14): PSMD1, RPS13, RPS15, RPS16, RPS17, RPS18, RPS19, RPS20, RPS21, RPS23, RPS24, RPS25, RPS26, RPS5
Column: CMMM2018-2396952.nxml--Label
Caption: ****  The calculated p-values from the functions (F8-F13) for the CBFO versus other optimizersF8F9F10F11F12F13

Genes (5): F10, F11, F12, F8, F9
Column: CMMM2018-2396952.nxml--Problem
Caption: ****  The calculated p-values from the functions (F8-F13) for the CBFO versus other optimizersF8F9F10F11F12F13

Paper: PMC6032994
